Paper: PMC13753396
Gene lists read by software from the paper's tables and supplementary files (Rummagene). Names were converted to human gene symbols, whatever the organism studied; row order is not kept.

Column: mmc3.xlsx-Supplemental_Table3_1-Supplemental_Table_3_1_DEGs_identification
Genes (944): DPF2, ANXA3, KIF1B, PWWP2B, ETV6, HHATL, MSMO1, CENATAC, FAM151A, C1S, NID2, JPT2, MBD6, FUCA1, GIN1, COPG1, SLPI, NRBP2, PDLIM4, CYP27A1, ITGAD, EFNA5, SLC45A3, LETMD1, UBL5, SRL, ENO3, RPL27A, TPST2, GPR173, RPL12, XIRP2, CREBRF, SLC67A1, NKD2, KIFAP3, IWS1, FABP5, TSTD1, SMARCD2, FAHD1, UCP2, TRIM56, SLK, RPL28, FREM1, ZBTB44, RETREG1, HOMER1, CRK, RNF168, PLEKHM2, NEU3, SLC6A13, SDF2L1, MISP3, PBRM1, BLVRB, MAP1A, HELZ2, CSRP1, KLHL3, MMP2, GAB1, PCYOX1, PML, PDCD1, ZNF106, PHETA1, MATN2, PSENEN, MTARC2, SLC49A3, TRAPPC14, OXLD1, GJA1, TRIM22, ACHE, DMAC2, ZNF768, ABLIM2, CHD3, ATAT1, UGT2B4, ADGRF4, HAAO, RPL29, HBB, P2RY14, TTC32, SNRNP27, FAM78A, PLTP, IFI16, MROH8, DHX29, PDZRN3, HSPH1, ACKR4, UBAC1, FUZ, APOL6, ZNF428, HNRNPH1, TAGLN2, APOM, COL4A3, KIAA0040, SAT1, NMRAL1, RNASE1, KLHL24, LRRC20, BMI1, TRIP6, SAMD8, LIMD1, TRIM21, SLC61A1, IFIH1, PPP2R1A, APRT, SRC, EPSTI1, SLC16A5, SRM, STARD10, UNC93B1, FNIP2, DIP2B, FRY, MAGED2, FILIP1, L3HYPDH, USP9Y, USP36, DGKD, TAP1, PLSCR1, EIF6, BMERB1, SERPINF1, RUSF1, PLAGL1, KLHL36, S100A11, NOXA1, SIRT2, MOB2, EEF1B2, CHCHD5, OMA1, JMJD6, GUCY1A1, MYOM1, LRRN4CL, MRPS30, GTPBP2, PTTG2, HP1BP3, NEXN, SMIM5, EMILIN1, SLC2A4, VAV2, PLD6, VWA1, ALDH1A1, BEND5, GFOD1, AEBP1, UBN1, FST, DCAF8, CLTCL1, ITGA6, SEPTIN2, CGGBP1, PHLDB1, PLXNB3, LTBP4, TARBP1, NFE2L1, ADM5, TAGLN, SMARCD3, LIN9, NLRC5, CDR2L, RPL36, ZRANB1, MYL9, LIMA1, NIBAN2, CFAP61, TRAPPC2L, PARP12, PIERCE2, DVL3, PLEKHJ1, GIMAP4, GPBAR1, SIVA1, FOXO4, COPE, ASB15, FEM1A, PDE4A, SLC66A2, MAVS, PFN1, LOC100996696, MRPL34, GPR17, AGPAT3, EIF2B2, NAA40, MED29, DHODH, ERG28, NUDT16L1, DUSP7, NKAPD1, FAM53B, PCDHB15, TRMT11, GID4, PPARA, FXYD1, MYH11, HSP90AA1, ASAP3, SLC38A1, CEP85L, TNPO2, PRR14L, NUDT19, GBP4, PLAC9, SLC5A4, CAPZA1, SSC5D, NME4, ESRRA, CASP4, FUS, UPP1, SSNA1, TSC22D1, P4HTM, CD63, ACVR1B, PEX11G, TAS1R3, STK39, TFIP11, RBM3, CCDC93, PTGIS, B3GNT2, PPP2R2D, ZNF672, WBP1, FAXDC2, NDUFAF4, H6PD, THYN1, FRMD3, DRAM1, ZNF385A, ART3, CCDC57, XPO6, ANGPTL4, UBE2L6, ENTPD4, TMEM11, PPIA, PKDCC, TOB1, KLHDC2, NUBP1, TCP11L2, CBLN3, ADA2, IFIT3, KCNS3, OGDH, PKN1, RFC2, NME1, GOLGA8B, BBLN, FAM13B, B3GAT3, COQ5, PGD, CAVIN2, ATG4D, IFI44, RPS2, AGTRAP, HOXD4, KLHL21, ANK3, TCF21, SMURF1, EIF1AY, CFLAR, IFITM1, HMGB1, SLC22A17, PISD, SOS2, PROCR, TNFAIP2, GPD1, MYOZ1, VSTM2L, TMCC1, PODN, COL1A2, PSMB8, ARL16, TNC, JPH2, BCL2L13, CXXC5, PDIA4, MTCH1, PSPH, DACT1, G6PC3, LUC7L2, DGLUCY, FHIP1A, MTHFR, HEY2, ENDOU, KLHL38, FAM20A, CCL4, LGALS9, FAM53C, ZNF32, GUCD1, SIDT2, LILRB2, TMEM81, IER3, MED9, B3GNT8, NFKBIZ, PVR, KANK2, SDCBP2, RCN3, IFT52, ARIH2, S100B, SH3GL1, MAD2L1BP, EEF1A1, HNRNPL, PDCD10, CFH, USP39, CD82, MIX23, GK5, MYOM2, FYCO1, RBM48, RARRES2, ZNF256, CDC26, MUC1, CSGALNACT2, TTF1, PRKRIP1, USP54, DMTN, IP6K3, CRY1, PPIL2, MICALL2, BCL2, CERK, CA4, KCNJ11, FLACC1, MARCHF2, UBE2QL1, MYO18A, GAS6, ASS1, TP53I3, PSME2, TELO2, AQP1, MAF1, GSS, ABCA10, RNF114, VARS1, LENG8, FBXO17, CAPNS1, HYAL1, SLC35F1, DDX39B, RBM25, ARHGAP35, HGSNAT, PSMB10, TRAK1, MOSPD1, SYN1, RHOD, LMF1, PPP1R16A, GBP1, GPR157, MCRIP2, RPL31, RAB33A, RGS10, TSLP, SH3YL1, STC2, PNKP, TWIST1, EFNB2, HPN, B4GALT7, CCDC68, HDAC7, PLEKHO1, HRCT1, DHCR24, TAP2, IL33, MAX, CPXM1, PLA1A, CYP1B1, ABCA9, RNF19A, MAP7D1, NET1, ZNF480, NINJ1, MINDY2, ACKR1, RBM15, CHMP2A, ACBD5, TMPRSS5, CHN2, ZBTB38, TNNT2, LATS2, COQ3, SCARF2, COPZ2, IL4R, RALBP1, ZFR, PPP2R3A, RANBP2, HRH2, OSR2, NPAS2, RMND5A, DYNC2LI1, SRRM3, PCDH7, TRAPPC1, CLSTN3, PCOLCE, PTGIR, CCDC24, EWSR1, FXR2, FOXO3, PGAP3, ANKRD40, ABLIM1, MFAP2, LTBP3, AVEN, RPS20, GSTT2B, RRAGD, RGS2, CERS6, NR2F6, FUOM, SLC14A1, MXRA8, INSR, ECM1, RXRB, CRIP3, RRM2B, SELENOM, MFSD6, SH3PXD2A, CBR3, SLC23A2, ZNF808, SPAAR, FHIP2A, MKNK1, HMGN5, LMBR1L, TPM4, RAB11FIP5, PDE4DIP, LONRF1, RRBP1, NACA, DPYSL3, MRPL48, SLC9A8, TMEM38A, CACNB1, ENO1, SNTA1, DAPK1, FAM114A1, OGT, COL5A1, PTPRB, SCN5A, SAMD4A, RCN1, PRAF2, FAM24B, ITPA, MDH1B, ZNF134, TNRC6B, CPNE5, PAPOLA, MAN2C1, SRSF5, U2AF1L4, STING1, LMOD3, FBLN5, PSMB4, ICA1, MRC2, OBSL1, TRAPPC6A, MFAP5, TM2D2, IRF1, ZNF24, SPDEF, BATF2, AMY2B, C1RL, BTBD19, NPM3, RASL11A, UBL4A, GTF2F2, GEMIN8, RP9, PIGL, IFI35, CPNE3, RELB, UBE4A, ZEB1, SLC25A30, CX3CL1, RNASEK, COLEC11, THEMIS2, HBA2, TTLL3, RPS18, ZFP57, ASXL1, FRAT2, PTMA, NRSN2, CXCL10, PPP1R3B, ANXA1, PHLDA3, CLIC5, RAB34, LY6G5B, NBDY, MMP24OS, CMTM7, SLC25A1, TMEM165, SLC26A9, PDPN, RNPEPL1, EOLA2, H2AJ, NMRK2, RPL13, DEPP1, DNAJC10, SUOX, TPRN, EFS, NGFR, ARPC4, DDX42, U2AF1, MSC, H2BC5, MGP, RPL37, YTHDF3, SMPD1, RILPL2, SIRT4, TCF25, PAQR6, HNRNPA1, PHKA1, MAP3K8, NOP16, TARBP2, MILR1, IFNGR2, TXN, CALHM2, DST, LTB4R, ZNF580, NPPB, UCK1, OAS3, CHCHD4, SHCBP1, NNMT, ATP8B2, GNA14, ITPKA, NDUFA11, VCAM1, ACTN1, HECA, ZBED8L, CCDC106, APMAP, PAMR1, TMEM143, AMIGO1, CRELD2, SDC3, LAP3, PKD1L2, TANGO2, MSL1, FLCN, GBP2, PSMB3, PCGF1, CPEB4, CD248, PTN, TKTL1, GSTA4, STIP1, ZNF512B, PDP1, TSPYL2, CES2, NEURL2, MCRS1, VMP1, FBLN2, CALM3, BSPRY, MARCKSL1, SUPT6H, FKBP10, IL18BP, CD4, ENOSF1, MT-ND6, ACSS1, SHC1, RAB15, IMP3, XRCC3, CSRNP2, LRP1, RASA3, FUCA2, HMGB3, PIGP, RBIS, NAA80, VIP, ELP5, MAP3K12, ORMDL1, IGF1R, LDAF1, CD320, ADAMTSL2, ANKDD1A, ADGRF5, AMZ2, FBL, MORC3, SEC61B, HMOX1, GBX1, OLFML3, PARP14, GAS7, APOL3, FTCD, UBXN11, B3GALT6, KCNJ5, GTF3A, LOXL1, COL18A1, MFHAS1, LPXN, LRRC2, ALDH6A1, FCGRT, P2RX1, FYB2, SEMA3B, TCIM, FAM174B, TNNI1, ST8SIA5, PI3, SNX21, GPS1, PLA2G4C, PHETA2, ADAMTS2, ZNF449, BTBD6, PPIB, RASSF3, RAB11FIP3, GPX4, DSP, ARHGDIA, FKBP1A, RNF150, H4C8, JAZF1, SFPQ, AMD1, ARGLU1, PLPP7, APOL1, ZNF554, MMP19, GTF3C5, ACOT11, PFKFB2, MFAP4, SSR4, CD300LG, HSPA1B, HLA-DMA, UNG, STYXL1, VAMP5, SCAMP5, HTATIP2, CRLF1, PTPN3, NAA60, RNF139, PTPRS, PTTG1, KPTN, BEX1, ASMTL, CRMP1, FPGS, SPRY1, SPC25, FNBP1L, PPARGC1A, USP11, PRRX2, POFUT2, EBI3, CCN2, ZCCHC4, PIH1D1, COQ4, DDX3Y, PAM16, SYNPO, LZIC, GPNMB, COX6A1, ANXA2, MAU2, KIAA0930, COL3A1, LITAF, SH3PXD2B, EOGT, ZYG11B, KCNJ2, FKBP4, AURKC, CADM3, IRF6, RB1CC1, FBXO42, ST6GAL1, CYBA, GLIPR2, BTG2, MYBBP1A, FAM43B, GLDN, FAM131C, P4HA2, DPT, GPBP1L1, HLA-DMB, URB1, COL16A1, AOC3, SDC4, ARHGAP10, COQ9, SVIL, BBS5, QKI, SNAI3, PSMB9, VCAN, PARL, FOSL1, STAT2, COL14A1, ATP6V1F, RAB13, TMEM178A, ANXA11, RILPL1, FLT1, CCDC3, WDR46, SHISA5, SPOCK1, INTS8, ZBED1, CNOT12, TPMT, EPS15L1, ALKBH2, LPIN1, PRR22, CCNB1IP1, ELAC2, COL4A6, REXO4, DUSP23, TNFRSF14, PACSIN2, PSTPIP2, CSNK2A2, SRSF4, ANXA9, TNNC2, ICAM1, ZNF700, EBP, LMO7, STAC3, ARPC3, LYRM1, CIRBP, GKAP1, KIAA1755, NRAP, CD40, APEX1, SAP30L, SBNO2, AKR1A1, FOXN3, MPZ, MYL4, ASB18, LRRC39, ERF, GON4L, BHLHE41, ILRUN, PDGFRA, CADPS, VWA5A, COL6A3, VIM, RPS8, AZGP1, PARVA, NEBL, BID, GPIHBP1, SS18L2, GMPR, IGFBP6, EML4, AP1S1, RPL3, ERVMER34-1, PSRC1, SPG7, COL8A1, CBX4, RORC, AAK1, WSB1, SNAI2, TIMP1, SMG5, ABCG1, PFKL, CLPX, LYSET, ALDH18A1, INTS6L, MRI1
